Paper: PMC10760267
Gene lists read by software from the paper's tables and supplementary files (Rummagene). Names were converted to human gene symbols, whatever the organism studied; row order is not kept.

Column: media-3.xlsx-S7-Unnamed_12
Caption: matrix of raw unique molecular identifier (UMI) counts. The associated metadata were obtained from **Supplementary Table 2**
Genes (170): ACE ADGRB3 ANKRD11 ANKRD63 AP3D1 AP5B1 ARF5 ARL17B AS3MT ASIC1 ASPG ATF4 ATF7IP ATP5MJ BABAM2 BAG5 BCL2L12 C12orf43 C16orf96 C1orf216 CACNA1I CALN1 CDC25C CDH13 CDH16 CEBPZOS CERS5 CHMP1A CHRNA2 CHRNA3 CISD2 CKB CLCN3 CLU CNNM2 CNOT1 COA8 CRK CSDE1 CTNNA1 CTNND1 CUL3 CXXC5 CYP7B1 DGKZ DLX1 DNAJC19 DPYD DRD2 DYNC1LI2 EGR1 EIF5 ELAC2 ELOVL1 EMX1 FANCA FANCI FES FOXO3 FUT9 GATAD2A GIGYF2 GPM6A HARBI1 HSPA9 HSPE1 HYAL2 HYI IGSF9B INPP4B IRF3 KCNB1 KCNG2 KDM4A KIF21B KLC1 KLHL20 LETM2 LPCAT4 LRRC4 LRRC43 LRRN3 MAN2A1 MARK3 MC1R MDK MED8 MMP16 MSANTD2 MYT1L NAB2 NDST3 NLGN4X NMB NMUR2 NRGN NSD3 NSUN6 NXPH1 OLA1 OPRD1 OTOL1 PBRM1 PCDH17 PCDHA11 PCDHA2 PCDHA3 PCDHA4 PCDHAC2 PCNX3 PDIA3 PEX10 PHF13 PLEKHO1 PLPP5 POFUT3 POLG PPP1R16B PPP1R21 PRKD3 PRR20A PSD2 PTN PTPRF PUF60 RAB32 REEP2 RGS6 RPEL1 RPL13 SCN3B SELENOH SERF2 SETD6 SIPA1 SLC32A1 SLC45A1 SLC9B1 SNORC SNX19 SPATA2L SPECC1 SPPL3 ST3GAL3 STON1 TAOK2 TBL1XR1 TEKT2 THAP3 TKT TRIM8 TRMT61A TRNAU1AP TSPAN16 TSPAN2 TSSK6 TUBB3 UBE2D3 UFM1 VPS45 VPS9D1 WSCD2 XRCC3 ZDHHC5 ZFYVE21 ZNF536 ZNF664 ZNF664-RFLNA ZNF823 ZNF835

Column: media-3.xlsx-S8-Unnamed_8
Caption: matrix of raw unique molecular identifier (UMI) counts. The associated metadata were obtained from **Supplementary Table 2**
Genes (8): ADIG DGKZ DLX1 FREY1 LARGE2 METAP1D RRAD SREBF2
